Gene lists read by software from the paper's tables and supplementary files (Rummagene). Names were converted to human gene symbols, whatever the organism studied; row order is not kept.

Genes (214): AASS, ABCC4, ABHD17C, ABTB2, ACBD7, ACKR3, ACSL3, ACSS2, ACTB, ACYP1, ADAM9, ADAMTS1, AFF3, AGAP1, AGFG1, AGR2, AHNAK, AKR1C2, ALDH6A1, ALKBH6, AMT, ANKH, ANTXR1, APOL3, ARG2, ATP8B2, ATXN1, AZGP1, BLTP3A, BMF, BMPR1B, BTBD8, BTG2, CA12, CABLES1, CADPS2, CAMK2N1, CAPN5, CDC42EP1, CHAC1, CHPT1, CHST12, CHST15, CLDN12, CLEC7A, CLGN, CMC2, CMPK2, CPAP, CYB5R2, CYP1A1, CYP51A1, DBI, DDB2, DHCR24, DHRS2, DORIP1, DSC2, DUSP19, DUSP2, DUSP4, E2F7, EBF3, EDEM3, EFNB2, ELF2, EPHA10, ERLEC1, FADS2, FANCA, FASN, FAT1, FBXL17, FDFT1, FERMT2, FKBP11, FN1, FRMD3, GCNT2, GJC1, GLO1, GLYATL1, GOT2, GRB10, GYG1, H1-2, H1-4, H1-5, H2AC8, H2BC11, H2BC5, H4C2, H4C5, H4C8, HERC3, HES6, HLA-C, HSP90B1, HSPB1, HUS1, IDI1, IFIT5, IGF1, IGSF9, IKZF3, INPP4B, JAG1, JAKMIP3, JDP2, KCNJ11, KCNK5, KCNQ2, KIF16B, KLHL1, KLK2, KLK3, LARP1B, LDLRAD4, LPCAT4, LPIN1, LRP12, LRP3, LRRC8D, LSS, MARS2, MBOAT2, MCCC2, MERTK, MLLT3, NDUFV2, NLGN4X, NSDHL, NUDT8, OAS3, ODF2L, ORM1, OTULINL, PANK1, PDE4D, PHTF2, PIGH, PLA2G2A, PLCG2, PLK2, PNMA1, POLQ, PPFIBP2, PPIB, PPP1R3B, PRKAR2B, PRSS8, PSAT1, PSMG4, PSPH, PTMA, RAB32, RASSF3, RCC2, RELN, RFX2, SAPCD2, SAR1B, SBK1, SCD, SEC24D, SELENBP1, SERPINE2, SESN1, SIDT1, SLC16A14, SLC16A3, SLC25A33, SLC2A12, SLC35G1, SLC39A8, SLC45A3, SLC7A11, SLITRK6, SMAD1, SMS, SPON2, SPRY1, SRD5A1, STC2, SWT1, SYNJ2, SYT4, SYTL2, TBC1D8B, TKT, TMPRSS2, TNFRSF19, TP53INP1, TRPM8, TSPAN13, TTC21A, TTC39B, TTC9, TUB, TXNRD1, UGT8, UNC5B, UPP1, UVRAG, VWA1, VWA8, WDFY1, XXYLT1, ZBTB1, ZBTB43, ZNF165, ZNF680, ZNF84, ZNG1A
Column: CTM2-13-e1230-s001.xlsx-allgenecoac-gene
Caption: revealed many AR‐V7 downstream genes were differentially regulated as CYTOR knockdown (Figure 2A, Table **S2**)  Supporting Information  Click here for additional data file

Genes (212): AASS, ABCC4, ABHD17C, ABTB2, ACBD7, ACKR3, ACSL3, ACSS2, ACTB, ACYP1, ADAM9, ADAMTS1, AFF3, AGAP1, AGFG1, AGR2, AHNAK, AKR1C2, ALDH6A1, ALKBH6, AMT, ANKH, ANTXR1, APOL3, ARG2, ATP8B2, ATXN1, AZGP1, BLTP3A, BMF, BMPR1B, BTBD8, BTG2, CA12, CABLES1, CADPS2, CAMK2N1, CAPN5, CDC42EP1, CHAC1, CHPT1, CHST12, CHST15, CLDN12, CLEC7A, CLGN, CMC2, CMPK2, CPAP, CYB5R2, CYP1A1, CYP51A1, DBI, DDB2, DHCR24, DHRS2, DORIP1, DSC2, DUSP19, DUSP2, DUSP4, E2F7, EBF3, EDEM3, EFNB2, ELF2, EPHA10, ERLEC1, FADS2, FANCA, FASN, FAT1, FBXL17, FDFT1, FERMT2, FKBP11, FN1, FRMD3, GCNT2, GJC1, GLO1, GLYATL1, GOT2, GRB10, GYG1, H1-2, H1-4, H1-5, H2BC11, H2BC4, H2BC5, H4C8, HERC3, HES6, HLA-C, HSP90B1, HSPB1, HUS1, IDI1, IFIT5, IGF1, IGSF9, IKZF3, INPP4B, JAG1, JAKMIP3, JDP2, KCNJ11, KCNK5, KCNQ2, KIF16B, KLHL1, KLK2, KLK3, LARP1B, LDLRAD4, LPCAT4, LPIN1, LRP12, LRP3, LRRC8D, LSS, MARS2, MBOAT2, MCCC2, MERTK, MLLT3, NDUFV2, NLGN4X, NSDHL, NUDT8, OAS3, ODF2L, ORM1, OTULINL, PANK1, PDE4D, PHTF2, PIGH, PLA2G2A, PLCG2, PLK2, PNMA1, POLQ, PPFIBP2, PPIB, PPP1R3B, PRKAR2B, PRSS8, PSAT1, PSMG4, PSPH, PTMA, RAB32, RASSF3, RCC2, RELN, RFX2, SAPCD2, SAR1B, SBK1, SCD, SEC24D, SELENBP1, SERPINE2, SESN1, SIDT1, SLC16A14, SLC16A3, SLC25A33, SLC2A12, SLC35G1, SLC39A8, SLC45A3, SLC7A11, SLITRK6, SMAD1, SMS, SPON2, SPRY1, SRD5A1, STC2, SWT1, SYNJ2, SYT4, SYTL2, TBC1D8B, TKT, TMPRSS2, TNFRSF19, TP53INP1, TRPM8, TSPAN13, TTC21A, TTC39B, TTC9, TUB, TXNRD1, UGT8, UNC5B, UPP1, UVRAG, VWA1, VWA8, WDFY1, XXYLT1, ZBTB1, ZBTB43, ZNF165, ZNF680, ZNF84, ZNG1A
Column: CTM2-13-e1230-s001.xlsx-allgenecoac-gene_id
Caption: revealed many AR‐V7 downstream genes were differentially regulated as CYTOR knockdown (Figure 2A, Table **S2**)  Supporting Information  Click here for additional data file

Paper: PMC10154880
